Gene lists read by software from the paper's tables and supplementary files (Rummagene). Names were converted to human gene symbols, whatever the organism studied; row order is not kept.

Genes (29): HSPB6, WFDC2, AMBP, APCS, CST3, HAVCR1, MMP12, CRIP2, EDA2R, TFPI, CCN5, MLN, PGF, DSG4, CXCL17, NPPB, GDF15, LTBP2, TNFRSF11B, ADM, ELN, LMOD1, TNFSF13, WNT9A, TNFRSF10B, UMOD, NEFL, TREM2, ACTA2
Column: 10654_2024_1168_MOESM1_ESM.docx-4-eTable_5_List_of_30_proteins_selected_by_Boruta_machine_learning_in_CKB_2

Paper: PMC11646273
